Paper: PMC12797421
Gene lists read by software from the paper's tables and supplementary files (Rummagene). Names were converted to human gene symbols, whatever the organism studied; row order is not kept.

Column: 12916_2025_Article_4571.nxml-Table_2-Gene
Genes (6): APOA1 C4A AFM PRG4 COL18A1 INHBE
